Paper: PMC8591399
Source: Rummagene, which extracts columns of genes from supplementary tables. Genes are given as human symbols even where the study used another organism, and not in the table's order.

Column: main.nxml--Gene_name
Caption: enriched and 51 proteins were depleted in the CRC-LM as compared to the CRC (**Table 2**)  List of significantly dysregulated proteins in liver metastases as compared to primary CRCRIDAACAT1ASAH1AEBP1ADH1BAHSGAPOEARG1GOT1APOHC4BPACPS1CLUC1QBC1QCC1SC5C9CFHCYB5AALDH1L1ALDH4A1DPYSFBP1ALDOBFAHAGLH1-3H1-4IGKV3D-7ITIH4KNG1LXNCES1DCXRMELTFTIMP1ALDH6A1MFAP5Gene nameMSRAMPRIPNADK2PPLPLGASMTLPCCAF2PCPOP1SRSF6PON1SULT1A1TRA2ATKFCUGT1A8GCVTNACTA2ARL2ARL3AKAP1BAG2CASTCNN1CAVIN1CAVIN3CKBCSRP1DESEHD2FERMT2FBLN1FLNCVAV2HARSHIST2H2ABHIST2H2ACITGA5ILKLAMB2LMOD1LPPMIFCPA3AOC3MYLKMYL9MYH11NEXNPDLIM4PDLIM7PTGES2ENAHS100A11RAB11FIP2RSU1SMTNSLC22A5SORBS1SNX18SYNMTNCTESTGFB1I1TAGLNTPM1VPS45VCL
Genes (107): PTGES2 ALDOB CSRP1 S100A11 CFH APOE ADH1B NEXN LMOD1 ITIH4 SNX18 CPS1 ILK CKB MIF F2 SULT1A1 ARG1 TRA2A H2AC20 PON1 KNG1 PDLIM4 ARL2 C1QC UGT1A8 SMTN GC TNC DES DCXR MELTF ASAH1 RIDA TPM1 POP1 CES1 AOC3 BAG2 MYLK H1-3 VCL FAH C1S SYNM H1-4 PPL CYB5A C4BPA RAB11FIP2 SORBS1 EHD2 AKAP1 MPRIP ACTA2 PLG H2AC21 MFAP5 ASMTL APOH FBLN1 SLC22A5 PCCA ALDH6A1 CAVIN1 ACAT1 LPP TGFB1I1 MYH11 AEBP1 LAMB2 CNN1 LXN FLNC FBP1 VPS45 DPYS TIMP1 PDLIM7 AHSG ALDH1L1 CAST MYL9 CPA3 FERMT2 ENAH CAVIN3 VAV2 ITGA5 ARL3 C5 TKFC VTN C1QB TAGLN RSU1 TES C9 CLU PC ALDH4A1 SRSF6 GOT1 MSRA NADK2 AGL HARS1
